Paper: PMC4445249
Source: Rummagene, which extracts columns of genes from supplementary tables. Genes are given as human symbols even where the study used another organism, and not in the table's order.

Column: 13402_2015_227_MOESM2_ESM.docx-0-Gene
Caption: Multiplex ligation-dependent probe amplification (MLP**A**)  (DOCX 19 kb)
Genes (21): RARA, NEUROD2, IKZF3, TOP2A, BRCA1, SGCA, PMP22, ERBB2, AXIN2, TP53, PPM1D, MNT, UNC13D, GRB7, CPD, TRAF4, WSB1, USP22, MFAP4, NOS2, RPS6KB1
